Source: Rummagene, which extracts columns of genes from supplementary tables. Genes are given as human symbols even where the study used another organism, and not in the table's order.

Genes (13): CELF4, ESRP1, ESRP2, KHDRBS1, MAGOH, NOVA1, PRPF8, PTBP1, RAVER1, RBM17, RBM22, RBM3, RBM45
Column: 18_2024_5515_MOESM2_ESM.pdf-1-Unnamed_0

Genes (5): GAPDH, HPRT1, SFPQ, SRRM1, SRSF10
Column: 18_2024_5515_MOESM2_ESM.pdf-2-Unnamed_0

Genes (14): ACTB, SND1, SNW1, SRRM4, SRSF1, SRSF2, SRSF3, SRSF4, SRSF5, SRSF6, SRSF9, TIA1, TRA2A, TRA2B
Column: 18_2024_5515_MOESM2_ESM.pdf-2-SF3B1_tv2

Paper: PMC11671448
